Paper: PMC7202864
Gene lists read by software from the paper's tables and supplementary files (Rummagene). Names were converted to human gene symbols, whatever the organism studied; row order is not kept.

Column: CPB-2018-000487100.nxml--ABCA_Gene
Caption: chorioamnionitis Of the 50 ABC transporters assayed, 48 were detected in the preterm placenta (**Table 2**)  Fold-change in ABC transporter expression in the presence of chorioamnionitis in the preterm human placenta. *p<0.05. Fold-change is calculated by the ratio between PTDC and PTD relative expression. A fold-change > 1.0 indicates increased expression; fold-change < 1.0 indicates decreased expression; and fold-change = 0 indicates no change in relative expressionABCE1ABCGGeneABCG1ABCG2ABCG4
Genes (12): ABCA1 ABCA10 ABCA12 ABCA13 ABCA2 ABCA3 ABCA4 ABCA5 ABCA6 ABCA7 ABCA8 ABCA9

Column: CPB-2018-000487100.nxml--ABCB_Gene
Genes (11): ABCB1 ABCB10 ABCB11 ABCB4 ABCB5 ABCB6 ABCB7 ABCB8 ABCB9 TAP1 TAP2

Column: CPB-2018-000487100.nxml--ABCC_Gene
Genes (12): ABCC1 ABCC10 ABCC11 ABCC12 ABCC2 ABCC3 ABCC4 ABCC5 ABCC6 ABCC8 ABCC9 CFTR

Column: CPB-2018-000487100.nxml--ABCD_Gene
Genes (7): ABCD1 ABCD2 ABCD3 ABCD4 ABCF1 ABCF2 ABCF3
